Source: Rummagene, which extracts columns of genes from supplementary tables. Genes are given as human symbols even where the study used another organism, and not in the table's order.

Genes (5): GAPDH, RUNX2, BMP2, SPP1, BGLAP
Column: mmc1.docx-0-Gene

Paper: PMC12639499
